Gene lists read by software from the paper's tables and supplementary files (Rummagene). Names were converted to human gene symbols, whatever the organism studied; row order is not kept.

Genes (105): ASPN, B2M, BAG6, BYSL, CCL13, CCL18, CCL21, CCL26, CCL28, CCL5, CCL8, CCR1, CCR4, CD2, CD247, CD28, CD4, CD48, CD5, CD79A, CD8A, CD8B, CDC40, CRNKL1, CWC25, CXCL10, CXCL11, CXCL12, CXCL14, CXCL2, CXCL9, DDX21, DDX51, DHX37, DOCK4, EEF2, EFTUD2, EIF4A1, EIF4A2, EIF4H, FBL, FYN, GFM1, HLA-A, HLA-B, HLA-C, HLA-E, HLA-F, HLA-G, HNRNPA1, HNRNPD, IMP4, LCK, LCP2, LRRC17, LRRK2, LSM7, MRPL4, MRPS15, NOP14, NOP56, NOP58, PDCD11, PF4, PIDD1, PIK3R1, PPBP, PPIC, PRPF19, PRPF4, PRPF6, PRPF8, PTPN6, PTPRC, RACK1, RBM8A, RPL14, RPL39L, RPLP0, RPP38, RPS18, RPS23, RRP9, SF3B2, SF3B3, SNAPC4, SNRNP40, SNRPA, SNRPB, SNW1, SQSTM1, SRRM2, STAT1, SYK, TLR3, UBC, UTP15, UTP18, VAV1, VCAN, WBP2, WDR43, XAB2, XCL1, ZAP70
Column: 13023_2024_3526_MOESM3_ESM.xlsx-nodes-HGNC; 13023_2024_3526_MOESM3_ESM.xlsx-nodes-Identifier_Ensembl_miRBase

Genes (103): ASPN, B2M, BAG6, BYSL, CCL13, CCL18, CCL21, CCL26, CCL28, CCL5, CCL8, CCR1, CCR4, CD2, CD247, CD28, CD4, CD48, CD5, CD79A, CD8A, CDC40, CRNKL1, CWC25, CXCL10, CXCL11, CXCL12, CXCL2, CXCL9, DDX21, DDX51, DHX37, DOCK4, EEF2, EFTUD2, EIF4A1, EIF4A2, EIF4H, FBL, FYN, GFM1, HLA-A, HLA-B, HLA-C, HLA-E, HLA-F, HLA-G, HNRNPA1, HNRNPD, IMP4, LCK, LCP2, LRRC17, LRRK2, LSM7, MRPL4, MRPS15, NOP14, NOP56, NOP58, PDCD11, PF4, PIDD1, PIK3R1, PPBP, PPIC, PRPF19, PRPF4, PRPF6, PRPF8, PTPN6, PTPRC, RACK1, RBM8A, RPL14, RPL39L, RPLP0, RPP38, RPS18, RPS23, RRP9, SF3B2, SF3B3, SNAPC4, SNRNP40, SNRPA, SNRPB, SNW1, SQSTM1, SRRM2, STAT1, SYK, TLR3, UBC, UTP15, UTP18, VAV1, VCAN, WBP2, WDR43, XAB2, XCL1, ZAP70
Column: 13023_2024_3526_MOESM4_ESM.xlsx-edges-Node_1_HGNC

Genes (102): ASPN, B2M, BAG6, BYSL, CCL13, CCL18, CCL21, CCL26, CCL28, CCL5, CCL8, CCR1, CCR4, CD2, CD247, CD28, CD4, CD48, CD5, CD79A, CD8A, CD8B, CDC40, CRNKL1, CWC25, CXCL10, CXCL11, CXCL12, CXCL14, CXCL2, CXCL9, DDX21, DDX51, DHX37, DOCK4, EEF2, EFTUD2, EIF4A1, EIF4A2, EIF4H, FBL, GFM1, HLA-A, HLA-B, HLA-C, HLA-E, HLA-G, HNRNPA1, HNRNPD, IMP4, LCK, LCP2, LRRC17, LRRK2, LSM7, MRPL4, MRPS15, NOP14, NOP56, NOP58, PDCD11, PF4, PIDD1, PIK3R1, PPBP, PPIC, PRPF19, PRPF4, PRPF6, PTPN6, PTPRC, RACK1, RBM8A, RPL14, RPL39L, RPLP0, RPP38, RPS18, RPS23, RRP9, SF3B2, SF3B3, SNAPC4, SNRNP40, SNRPA, SNRPB, SNW1, SQSTM1, SRRM2, STAT1, SYK, TLR3, UBC, UTP15, UTP18, VAV1, VCAN, WBP2, WDR43, XAB2, XCL1, ZAP70
Column: 13023_2024_3526_MOESM4_ESM.xlsx-edges-Node_2_HGNC

Paper: PMC11737257
